Paper: PMC6801933
Source: Rummagene, which extracts columns of genes from supplementary tables. Genes are given as human symbols even where the study used another organism, and not in the table's order.

Column: ijn-14-8251.nxml--Sample_Code
Caption: have been displayed in Figure 2B, while the data were summarized and listed in **Table 3**  Thermal Data Of Uncross-Linked And Cross-Linked ZNFs Adapted From TGA ThermographsF2F9F10F11F12BISF15
Genes (10): ATP5PF, F10, F11, F12, F2, F3, F5, F7, F8, F9

Column: ijn-14-8251.nxml--Sample_code
Caption: have been displayed in Figure 2B, while the data were summarized and listed in **Table 3**  Thermal Data Of Uncross-Linked And Cross-Linked ZNFs Adapted From TGA ThermographsF2F9F10F11F12BISF15
Genes (5): F10, F11, F12, F2, F9
